Paper: PMC12722520
Source: Rummagene, which extracts columns of genes from supplementary tables. Genes are given as human symbols even where the study used another organism, and not in the table's order.

Column: Table2.xlsx-9-Table_9_Predicted_transcription_factors_regulating_PD-L1_identified_using_Harmonizome_3_0
Genes (21): POU5F1 IRF8 TCF4 SRF GATA1 MECOM RBPJ SPI1 GFI1B GATA4 NFE2L2 FLI1 STAT3 RELA IRF1 VDR NANOG STAT4 MYB GATA2 LMO2

Column: Table2.xlsx-9-Unnamed_2
Genes (9): RELA FOXC1 MEF2A STAT1 POU2F2 GATA2 ESR1 STAT3 FOXL1

Column: Table2.xlsx-9-Unnamed_3
Genes (20): TARDBP SRSF7 LIN28B GLI2 ESRRG FOSL1 ESR2 VEZF1 TAF15 PCBP1 MYBL2 STAT3 FOXP1 FOXA1 TP63 CDAN1 RBM25 TFAP2C NONO CEBPZ

Column: Table2.xlsx-9-Unnamed_4
Genes (7): TFAP4 YY1 TEAD1 ETS2 MAFA STAT3 NR4A2

Column: Table2.xlsx-9-Unnamed_5
Genes (51): ESR1 RELA GATA2 FLI1 GLI2 LIN28B POU5F1 VEZF1 NFE2L2 SRSF7 ESR2 MYBL2 GATA4 TP63 CDAN1 TFAP2C NONO FOSL1 FOXP1 SPI1 MYB FOXA1 MEF2A FOXL1 NANOG TFAP4 YY1 GATA1 VDR TCF4 CEBPZ LMO2 STAT1 FOXC1 GFI1B RBM25 TAF15 NR4A2 MECOM TARDBP SRF ETS2 POU2F2 IRF1 MAFA TEAD1 STAT3 PCBP1 STAT4 ESRRG RBPJ

Column: Table2.xlsx-10-Table_10_Differential_expression_of_transcription_factors; Table2.xlsx-10-Unnamed_4; Table2.xlsx-10-Unnamed_8; Table2.xlsx-11-Table_11_Differential_expression_of_transcription_factors; Table2.xlsx-11-Unnamed_4; and 1 more
Genes (34): NONO YY1 ESR2 GFI1B STAT1 RELA SRF PCBP1 ETS2 RBM25 STAT3 NFE2L2 TAF15 FLI1 STAT4 LMO2 TARDBP GATA3 TCF4 TCOF1 IRF1 SPI1 BMI1 CDAN1 CEBPZ RBPJ FOSL1 POU2F2 FOXP1 IRF8 MEF2A VDR VEZF1 SRSF7

Column: Table2.xlsx-12-Unnamed_2
Genes (205): STT3A PDIA3 GCN1 COPA RAB35 UHRF1 UTP20 HMGB2 KIF5B TNPO1 PARP1 FUS LRBA NEDD4 NXF1 PRDX2 RCC1 THADA SPIN1 COG8 MAGT1 DNMT1 SAAL1 WDR3 GSK3B IPO5 CUL1 COG2 GANAB LMAN1 FKBP4 COG5 PEX19 KIF14 PTMA ACACA NUP93 EMC1 RASIP1 CSE1L TGM3 COPG1 TMUB1 CUL4A KPNB1 HUWE1 SFXN1 KHSRP ORC4 COG4 TNPO2 STAG1 BTRC SPOP MCM7 EXOC7 IDH3B GSDMA DIS3 CUL4B COG3 DOCK7 XPOT RER1 ANXA1 FABP5 CCT6A PARK7 SRPRA XPO1 XPO7 PHB2 GGCT USP9X COPB2 SMC4 UCHL1 SPCS2 PRKDC SSBP1 PDCD1 VAC14 SIAH2 PCNP TOP1 PPM1G ACAT1 LMNB1 IPO8 DDB1 LBR BASP1 JAK1 NF1 PSMD6 SMC2 PA2G4 CTLA4 ITCH MTDH MIB2 CD80 CCN6 TNPO3 CALR DCAF1 TKT PSMD8 RAB8A CAND1 ACLY TPX2 TTI1 HIP1R PGAM1 UBE3C PPIB CKLF LDHA NMT1 AZGP1 DHCR7 CKAP4 COPB1 EDF1 STIP1 VRK1 XPO4 CIP2A TPM3 APEX1 FKBP3 SND1 COG1 OTUB1 DSG1 MTSS1 ACBD3 FAF1 ANXA2 TPR IPO7 MOGS ABCD3 PSMD1 SEPTIN9 TMCO1 MCM6 CUL3 HMGB1 ECM1 KCTD5 STMN1 SGTA NONO DNM2 TGM1 EXOC1 NELFB SFPQ AIFM1 DDX50 DOLK SPAG9 DDX3X SCYL2 PDS5B VCL CKAP5 MTOR PHB1 BRAT1 TAF4 COG7 PRDX3 FAF2 ASAH1 BAG6 RPN1 FAS OAT NUP85 BLMH ATR NSUN2 HMGA1 MCM4 GGH ALYREF COPS5 ABCE1 XPO6 SRRT ATM CHP1 DEK CTBP1 SYK TMX1 FLNB SMC3 PSPC1 DSC1 C1QBP RAB7A

Column: Table2.xlsx-13-Table_13_PD-L1-interacting_proteins_predicted_by_GeneMANIA
Genes (20): HLA-DRB5 CD3G LCK HLA-DQA1 CSK PDCD1LG2 CD247 HLA-DRB3 CD3E CD4 CD80 CMTM6 SLC12A7 ECI1 PTPN6 CD3D DECR1 CTNNA3 PDCD1 HLA-DQB2

Column: Table2.xlsx-14-Unnamed_1
Genes (10): CTLA4 CD80 PDCD1LG2 ICOS TIGIT HAVCR2 LAG3 PDCD1 STAT3 CD28

Column: Table2.xlsx-15-Table_15_Differential_expression_of_PD-L1-interacting_proteins
Genes (194): COG4 SMC3 SFPQ IPO8 UBE3C PRDX2 CTBP1 PDCD1 STIP1 RAB35 PPIB COG3 PSPC1 ANXA1 BAG6 PDCD1LG2 NONO XPO1 CD4 ANXA2 THADA TPR GANAB PCNP ABCE1 HMGA1 PRKDC VAC14 LMAN1 FLNB ITCH AIFM1 TIGIT BRAT1 MIB2 PDS5B TKT SCYL2 SIAH2 MCM6 OAT NUP93 XPO6 HUWE1 PSMD1 LDHA NELFB COG8 TOP1 ACLY PHB2 DECR1 ATM TNPO2 BLMH LBR XPO4 TMX1 SRPRA SND1 LAG3 RAB7A MCM7 DDX3X VRK1 PPM1G PSMD8 LRBA ACACA NXF1 TAF4 DDB1 SAAL1 PRDX3 MOGS DOLK PEX19 EXOC7 CD247 DNMT1 RCC1 USP9X EXOC1 IPO7 NSUN2 GGCT CMTM6 CD3E CD3G COPB2 SEPTIN9 GCN1 ECI1 RPN1 GGH LMNB1 PTPN6 COG2 COG5 STAG1 CUL3 NEDD4 UTP20 PDIA3 FAF1 CUL4A PTMA UHRF1 TPM3 KCTD5 FAF2 MAGT1 PGAM1 COPA HMGB2 KIF14 NMT1 STT3A SFXN1 CD3D PA2G4 DHCR7 BASP1 NF1 FUS IPO5 JAK1 CSK ASAH1 STMN1 CD274 XPOT TNPO3 HIP1R TMUB1 PARK7 FAS SMC4 DDX50 PARP1 C1QBP SPOP MTSS1 HAVCR2 COG1 EMC1 IDH3B CAND1 TNPO1 PSMD6 TTI1 ABCD3 XPO7 DEK FABP5 TPX2 SYK WDR3 SGTA DCAF1 TMCO1 SMC2 CKAP4 HLA-DQA1 CUL4B NUP85 CUL1 STAT3 SPCS2 MCM4 ORC4 COG7 FKBP4 EDF1 SPIN1 RER1 COPG1 FKBP3 SLC12A7 ATR HLA-DRB5 HMGB1 SRRT LCK HLA-DQB2 CKAP5 CALR RAB8A CHP1 MTOR APEX1 OTUB1 GSK3B DOCK7

Column: Table2.xlsx-15-Unnamed_4
Genes (193): FAF1 DDX3X NF1 LCK STIP1 FKBP4 ASAH1 PRDX2 MTOR SRRT TKT MCM4 FAS XPO7 COG7 PRKDC CUL4B EXOC7 PSPC1 CKAP5 XPOT FKBP3 COPA HLA-DRB5 NEDD4 LRBA JAK1 OAT TIGIT UHRF1 RAB7A SRPRA BRAT1 CD274 HIP1R CAND1 STMN1 SIAH2 HLA-DQA1 PGAM1 XPO4 TNPO3 MAGT1 BLMH IPO5 FABP5 MIB2 TAF4 UTP20 FAF2 TMUB1 COPG1 DOLK SYK ITCH LBR HLA-DQB2 KCTD5 TNPO2 C1QBP SFPQ GGCT ATM PDS5B APEX1 GGH TPX2 NMT1 NUP85 DEK VAC14 DCAF1 CD3E CUL1 PPIB MOGS DOCK7 COG3 SLC12A7 PTMA RCC1 COG2 SMC4 COG5 LMAN1 PHB2 TTI1 SCYL2 ECI1 OTUB1 NONO IPO7 CD247 EXOC1 ACLY CUL3 HAVCR2 UBE3C PSMD8 ATR SAAL1 LAG3 NELFB EMC1 SGTA LMNB1 PSMD6 CSK TMX1 SPOP GCN1 WDR3 VRK1 MCM6 COG4 ABCE1 DHCR7 ANXA2 AIFM1 USP9X CKAP4 TMCO1 NXF1 CD4 STAG1 TNPO1 PTPN6 COG1 HMGB1 SPCS2 GANAB XPO1 PDIA3 HUWE1 FLNB SFXN1 RER1 CALR PCNP RAB35 COPB2 TOP1 CUL4A FUS CHP1 MCM7 PSMD1 SMC2 LDHA BASP1 ANXA1 TPM3 ACACA SMC3 IDH3B NUP93 PDCD1 EDF1 THADA DDB1 CMTM6 PA2G4 DNMT1 ABCD3 PARP1 ORC4 SND1 STAT3 XPO6 RPN1 COG8 SEPTIN9 CD3G IPO8 PRDX3 CTBP1 KIF14 GSK3B SPIN1 HMGB2 HMGA1 CD3D DECR1 RAB8A STT3A DDX50 TPR PARK7 PEX19 PPM1G MTSS1 BAG6 NSUN2
